Paper: PMC1950098
Source: Rummagene, which extracts columns of genes from supplementary tables. Genes are given as human symbols even where the study used another organism, and not in the table's order.

Column: 1471-2105-8-273.nxml--gene_name
Caption: 8 fold differential expression according to MAS5.0, but less than 2-fold by RMA (table **3**)  PA flagged probesets with > 8 fold differential expression according to MAS5 and less than 2 fold according to RMATDHPTGER3C5orf4ZNF43PLA2G5ZNF423CALCRWNT7BABCA2GNA14ICA1PLEKHH2NMNAT3PDGFBFLJ32642HOXB7SYT13PER3FRMD4AMSLNCOL8A1ZNF426HRASLSIFNE1LCN7ST6GAL2EMP1C10orf54PTHLHKIAA1212SYT14
Genes (29): ABCA2, CALCR, CCDC88A, COL8A1, EMP1, FAXDC2, FRMD4A, GNA14, HOXB7, ICA1, IFNE, MSLN, NMNAT3, PDGFB, PER3, PLA2G5, PLAAT1, PLEKHH2, PTGER3, PTHLH, ST6GAL2, SYT13, SYT14, TINAGL1, VSIR, WNT7B, ZNF423, ZNF426, ZNF43
